Paper: PMC13580065
Source: Rummagene, which extracts columns of genes from supplementary tables. Genes are given as human symbols even where the study used another organism, and not in the table's order.

Column: mmc2.csv--ProteinName
Genes (102): AAK1 ABL1 ABL2 AKT1 AKT2 AKT3 BCKDK BLK BMX BRSK1 BTK CDC7 CDK10 CDK2 CDK3 CDK4 CDK5 CDK6 CDK7 CDK8 CDK9 CDKL1 CDKL2 CDKL3 CDKL4 CDKL5 CLK1 CLK2 CLK3 CLK4 CSK DYRK1A EGFR EIF2AK1 FER FES FGR FYN GAK GSK3A GSK3B HCK HIPK1 ILK IRAK1 IRAK4 ITK JAK1 JAK2 JAK3 LATS1 LCK LIMK1 LIMK2 LYN MAP2K1 MAP2K2 MAP2K3 MAP2K5 MAP2K6 MAP3K2 MAP3K3 MAP3K4 MAPKAPK5 MARK2 MARK3 MAST2 MAST3 MAST4 MASTL MINK1 NEK1 NEK2 NEK7 NEK9 PAK1 PAK2 PAK3 PAK4 PRKAA1 RIPK1 RIPK2 ROCK1 ROCK2 SGK1 SGK2 SGK3 SLK SRC SRPK1 STK33 SYK TBK1 TEC TLK1 TLK2 TNIK TTK TTN TYK2 ULK3 ZAP70
